Paper: PMC13788318
Gene lists read by software from the paper's tables and supplementary files (Rummagene). Names were converted to human gene symbols, whatever the organism studied; row order is not kept.

Column: mmc1.docx-0-Gene
Genes (46): ASXL1, ATM, BCOR, BCORL1, BRAF, CALR, CBL, CEBPA, CHEK2, CREBBP, CSF1R, CSF3R, CTCF, DNMT3A, EED, EP300, EZH2, FLT3, GNAS, IDH1, IDH2, IKZF1, JAK2, KDM6A, KIT, KMT2A, KMT2D, KRAS, MPL, MYD88, NF1, NOTCH1, NOTCH2, NPM1, NRAS, PTEN, PTPN11, RAD21, SETD2, SF3B1, STAG2, STAT3, TET2, TP53, U2AF1, WT1
